Paper: PMC13716223 (part 2 of 3)
Gene lists read by software from the paper's tables and supplementary files (Rummagene). Names were converted to human gene symbols, whatever the organism studied; row order is not kept.

Column: pone.0359516.s002.xlsx-S1_HCC-related_gene_targets-HCC_targets; pone.0359516.s004.xlsx-Sheet1-HCC_targets
Genes (2211): GPX4, CCND1, MAP3K7, DPP4, TNK2, RNF6, PGD, MMP1, PAWR, PRLR, CD27, NTN4, HMGB1, PKHD1, MYO18A, RBM15, FANCL, FBP1, FGF5, PPARA, GNE, ADH1C, LRP1B, HEY1, REV3L, CASR, TRAF6, DNTT, CLIC4, ZFHX3, MCM4, S100A2, IRGQ, XRCC5, SLC10A1, ERC1, HSD17B1, ACSL4, STAT5A, AREG, MUC4, ADM, TNFRSF19, AKR1C3, ANGPT2, APOD, SLC25A27, CHGA, PIK3R2, CHI3L1, MTR, MAGEA4, CAMTA1, EIF3H, TLR3, EPHA2, MPV17, USP7, MYH11, CCR2, MACF1, ZMPSTE24, YWHAE, PHB2, PHF13, MYL2, IL7R, MAP2K4, ABCB11, ZNF217, SMAD3, MGMT, TMPRSS6, PIN1, PALB2, TNFRSF10D, YWHAZ, ETV6, AFP, PTPN3, HSP90AB1, E2F4, ESR2, PDZK1, DAXX, MSMB, TBX3, ROCK2, HPD, YAP1, NCOA3, SRD5A1, HK1, DENND2D, TET2, BAK1, CTNNBIP1, EGLN3, PSMB4, FLCN, CBFB, CD40LG, SYP, EPHA1, RECQL5, PREX2, RPLP0, CYP1A2, SP1, TIMP3, PKD1, DCUN1D1, MINPP1, AGL, EPHB2, WNT2B, ZNF496, SOCS2, IL11, HDAC6, ARG1, UBR4, BRCA1, NT5E, MYCL, PDCD1, ALDH9A1, MAGEA1, MUC5AC, ARID1B, RCVRN, ADA, TMPRSS2, SULF1, TNFRSF25, PPP6C, FST, FUT4, H1-3, WRAP53, NUMA1, RBM10, PLK1, FOXE1, AURKB, SMYD3, PTPN12, ACADM, CDK12, PIK3R3, ADIPOQ, TSHR, PPP2R2A, SKP1, MCC, TCIM, PEBP1, HDAC3, EIF6, S100A14, GLUL, WWTR1, ESRRB, SFRP5, ID2, PMVK, SPEN, CUL1, EFNA1, TNFRSF11A, CTCFL, CAV1, SIX1, OPCML, IGFBP6, CSF3R, MED1, EIF2B5, CTH, CCR1, SPINT1, CLU, PINX1, S100A7, KRT8, MLH3, PPP2R5C, PLAU, RASAL2, NTRK1, SOX4, XRCC4, CCR7, HOXA13, SOD1, ESR1, TNFRSF9, KIR3DL1, SREBF1, FUCA1, TUG1, GZMB, PTPN13, YBX1, CXADR, ATR, IL5, LPAR3, EEF1A1, FBXO31, S100A12, MLH1, NPM1, LAMTOR5, ITGA6, XAGE1B, CTNNB1, MSN, PIWIL1, HSPA1A, SIRT6, HOXA10, LRRK2, CPS1, NGF, DAB2IP, CYP4Z1, HSP90AA1, PCNA, HERC2, MAPK14, STARD13, GEN1, CD8A, AGR3, FASLG, HSD17B4, TNF, FANCI, DFFA, TEP1, TRIP12, SDC3, DLEC1, AIMP2, VEGFB, EPCAM, PATJ, MPL, UGT1A9, CCNE1, THBS4, CXCL9, ADGRL4, VIM, STX8, PLG, FUS, SDHB, EPHA7, ZSCAN2, RRM2, ELAVL4, PIK3C3, MGAT5, DROSHA, USP28, TFEB, CHRNA3, FGF19, KCNH1, ELAPOR1, NNMT, CD274, DUSP6, TJP2, VEGFC, ERCC2, TRRAP, ENPP2, BRD3, TCERG1, WIF1, HSPD1, GOT2, RAD54B, SMC3, TRAF2, WNT7B, TFAP2E, ARC, HAX1, STUB1, DCAF6, PTGFRN, SEPTIN9, PYCR1, LRP5, PTP4A2, RBL2, FUT2, PIP, HOXB13, ENO1, SMARCB1, ATM, PDPN, FOS, BCL2L11, HUWE1, CD79A, NAA10, RPS6KB1, CDC25C, ILK, CCNH, KRT5, PTCH1, ECT2, TERF2, IGF2BP3, HSPA6, PHF20, HSPB7, KIF12, MAP3K6, RPS8, DLGAP5, PIGR, CEBPA, PYGL, ITGA1, NCSTN, THBS2, KNSTRN, LCE3C, ADH1B, MMP14, ENG, ITGA2, ITLN1, NR1H2, MMP10, MAGEC2, DNMT3B, FOSL1, GHR, PUM1, RSF1, KDR, MICA, SSX2, TCF7, SNAI2, RIOX2, AHR, CHKA, S100A11, RPSA, TP63, GUCA2B, EXO1, ELAC2, SDHC, FANCF, NUMB, TBX20, LAMP1, SLC25A15, IFI27, WFDC2, MYB, UGT1A7, MSH2, MAD2L2, LAMC1, ANXA1, RIPK1, REST, TFDP1, CD28, MUC6, MYBL1, TPM1, ITGB3BP, TUSC3, ANXA2, IL7, ERBB2, NTS, DDIT3, G6PD, DDX3X, SDC4, HPN, SDHD, RUNX1T1, FZD3, KIR2DL3, FSCN1, DPYD, CD34, MYC, SHMT1, PAK1, EIF1AX, PHGDH, CDH2, PRKDC, ATG5, E2F3, SMUG1, PTPRC, ITCH, DPH2, SP3, IL22, F5, CDKN1C, UBIAD1, EREG, CYP27B1, TINCR, EWSR1, ABRAXAS1, ALOX12, RSRP1, IL4, AKR1C1, MAT2A, FGF6, RUVBL1, TCF7L2, NOS2, CCL21, IGFBP5, NAPB, SNIP1, IGSF8, SMARCE1, METTL13, F2RL1, FURIN, ERBB4, CITED4, OTUD7B, MT2A, EPRS1, IFNB1, SYNE1, RARB, PDCD1LG2, GOLM1, CTNNA2, IGFBP3, ERRFI1, TFF1, SERPINA3, IGFBP1, NR1I2, BAX, NAT2, THEMIS2, OGG1, SRD5A2, KCTD13, CXCL5, L1CAM, TRIM27, RAF1, WNT7A, PSCA, HRAS, MTHFR, NTRK2, SMARCA4, STAT6, WNT10B, RECK, LEPR, SCYL3, EDNRB, PIK3CD, LGALS1, CDK5, FUBP1, MMP3, CAST, ZNRF3, PRKD1, GOLGA5, DVL1, RNASEL, ASCL1, PTN, SDHA, TAP1, MDC1, SMARCA2, JAK1, KRT18, HMOX1, UBE2C, GRWD1, CSTA, CYP2A6, MAP2K2, KLHDC8A, UGT1A1, CCND2, UFC1, SLC7A6, RAD21, SERPINA1, NAXE, POLG, ATG7, CLDN1, SDHAF2, IGF2BP2, CHD8, WNT6, NRP1, BIRC3, ESRRA, BCL2L1, PRKCD, SIRT1, RAD23B, MYSM1, UIMC1, VDAC1, HJV, SPRED1, CD81, CERS2, ATAD2, CDKN2B, CD68, CDX2, CTSK, F2, TNFRSF10B, MTUS1, GALNT12, KAT2B, GNG3, IGF2R, ARID1A, FAM13A, DEPDC1, LZIC, CRKL, FN1, F11R, PXN, BAP1, CTAG1A, SOD2, GRB2, DKK1, SLC45A3, TPD52, NBL1, RECQL4, CCL3, IL2, LCP1, MMP2, NME1, CLDN7, SSX1, LOXL2, IL1RN, DRAM2, HSPA4, NGFR, IDO1, SMPD1, FBXO32, CTSB, FBN1, SERPINB2, COL1A2, EIF4A1, PCM1, CAND1, CD151, SFRP1, STK33, EIF4G1, CSMD2, POLE, NF1, HSP90B1, CTAG1B, EFNB2, VIP, PA2G4, FGF8, FABP4, MVK, BTRC, RRAS, PARK7, SF3A1, PSMB9, RNF220, MRE11, PRDX5, REG4, SFPQ, EHMT2, MVP, S100A4, TPX2, TPI1, CUX1, ATAD3A, ENAH, RPL15, MELK, NFIB, MAGEA3, PTK6, ASL, CNOT9, NCOA4, CUL2, BAD, SLC3A2, JAK2, BMPR2, ALCAM, KREMEN1, DCK, FLNA, FGFR3, ASXL1, EDN1, CD276, LGALS3, CCR5, EXOC2, RASSF1, CYP2E1, TENT5B, TFPI2, FGF7, HAND2, NIT1, PTPRD, FANCG, RARA, ALDOB, ATF4, SLC1A5, MAPK10, NEK2, TIPE2, NUP98, ENO2, MCU, BMP2, PARP1, POU5F1B, FABP1, CLDN4, SMAD7, RIT1, BRDT, AKT2, TACSTD2, BNIP3, SMC1A, IKBKB, CHD5, NES, BCL2A1, GATA1, CSF1, YTHDF2, KLK3, MDK, RAD52, RPS6, IGFBP4, PGK1, RRAGC, BMP4, PTPN1, NAPSA, FOLH1, ZC4H2, COL18A1, SPDEF, HLA-A, ALPP, FANCM, MAPT, MSH3, NFKB1, BUB3, NDRG1, PAH, SPARC, RSPO2, INTS3, PTPRF, CASP10, PRKN, CDK4, GHRL, CDKN1B, SERPINB5, USP16, BUB1, KPRP, AIRIM, SHBG, CD9, DGUOK, E2F2, CASP3, CASP9, XPC, GFI1, PRDX2, MCM3, TRIO, EXT1, CSE1L, PDHA1, GADD45B, CKS1B, MAGI2, BSCL2, KIF16B, ATRX, CXCL1, VCL, RECQL, C20orf204, CENPS, ELK1, PBRM1, TSG101, CALB2, PDK1, DLL1, GATA6, ACO2, BIRC2, ICOS, BLZF1, IL2RA, RELB, TIAM1, GNAS, TTN, PELP1, NOTCH2, B2M, PAX2, KCNJ4, APOE, RAG2, NUDT1, MMP11, TFG, PTPN11, SOX9, IRF3, APOA1, CYP17A1, MRPL46, GLS, HNRNPK, ERG, FEN1, LYVE1, INPP4B, IL15, IL24, MIF, NFE2L2, NETO2, DCTN5, EGR1, KDM5B, SOX17, RB1CC1, CADM1, BARD1, CEACAM6, KMT2C, BLCAP, ACE, ACRBP, PIK3R1, SRA1, SELENON, COL3A1, TSPY1, LGR5, YTHDF1, CCL20, SNX27, PROM1, LMO4, COPS5, PXDN, S100A6, REG1A, CSNK2B, RUMY1, PTPRK, TGFBR1, GSTM3, GPC1, WT1, NDC80, SDC1, CT45A6, SART3, PTGER4, RASA2, SGK1, CX3CR1, ST14, FOLR1, ITGAV, CEACAM1, PIK3CB, P3H1, RASA1, ZEB2, CHRNA5, CXCL14, HDGF, THBS1, EIF2D, MARCKSL1, NOD2, FOXM1, WDR77, SMAD4, PEG10, IL1A, AXL, TRAF3, ZNF100, TXNIP, NCOR1, IRS2, ATP4A, CNTFR, CDKN2A, SCRN1, IRS1, TRIP13, INSR, CABIN1, HSPB2, DEK, ELANE, U2AF2, TCF4, ANGPT1, ACTL8, CXCR4, C1orf87, KLRK1, MMP8, LDLR, ERCC4, UTP6, SSTR2, PRCC, IQGAP1, AMACR, EIF4G3, USP53, SUZ12, ETV4, POLB, KDM1A, JTB, FYN, MAP7, HDAC1, ATP7B, HPRT1, SOCS3, PSIP1, TLR2, BCL2L12, AKT1, TNFAIP3, PRDM1, SLC25A47, LDHA, PLK4, JAK3, HIC1, KRT19, CCN1, RLIM, ADAM12, TAF15, LCN2, METTL3, TWIST1, RAD54L, RABL3, MMP13, AICDA, SF3B3, PPIE, CEACAM3, GNB1, CTNNA1, TERF2IP, CXCR2, YY1, ITGA5, DVL2, KLLN, SLC16A1, CRP, ELN, LRRC56, CTSD, PARD3, RSPO1, CSNK2A2, CARD11, IL1B, ABCC1, VWF, DNMT1, KCNH2, PAX5, PLAT, KCTD3, CBLB, GRPR, HMBS, LEP, MAPK12, LGALS8, AMER1, OSCP1, MAPK3, ACTC1, FGF2, XDH, KLF2, RNF43, TFRC, SNCG, LPL, HPGD, JUND, CCNB2, TBL1XR1, TTF1, STEAP2, HES1, RAD51B, NUTM1, PDGFRB, SBDS, SHC1, PTPN22, RSPO3, GSTM1, CDK6, MET, ALDH1A1, DLC1, CFH, DSC2, FH, SRGAP1, TGFBR3, VSIR, TFE3, PLCG1, GJA1, THADA, RAD51D, PRRC2C, IGF2BP1, NSUN2, PLAG1, ETS1, MICB, MYH9, NR0B2, ARNT, XPA, PRMT1, CCNA1, GSTT1, XRCC3, IQANK1, SFN, DCN, TJP1, TKT, GNL2, SZRD1, PAK4, GSTA1, CYP7A1, RPS20, MAML1, CKB, EHBP1, PRDX1, TUBB3, HSPB1, ETV5, XAGE1A, CDC20, PLCG2, S1PR2, UROD, AGTR1, MAGED2, PTCH2, MBD4, MAP3K14, CDC27, APAF1, PRKAR1A, POLR2E, FGF1, AREL1, PRL, LYN, CUBN, HSF1, TCF3, CYP2D6, ALDOA, EIF5A, PRKAA2, LRRC42, TPR, MYBL2, GRN, BAG1, GLI3, MAP3K1, PSG2, TOP2A, GHRH, CDC42, FANCE, SH3GLB1, RRM1, CCL5, TGFB2, ZC3H12A, ITK, TAT, NLRP3, CTAG2, NDRG2, CCNE2, HGF, GREB1, RHEB, CIB1, DNM2, DDX41, BRCA2, IL13RA2, GSTP1, RBFOX2, KDM5A, TGFA, BCL2L2, FBXW7, MYO1B, JUP, CKAP5, EGLN1, CFLAR, YTHDC2, SPAAR, DYNLT4, NOTCH1, MUC17, MEN1, MECP2, GH1, LATS1, MBD2, CTSE, GJB1, LAMA5, CDC73, BMPR1A, IKZF1, COL1A1, SRF, SLC67A1, TNFRSF13B, ADAM17, IL6ST, SLPI, CD40, MYD88, ABCE1, CTCF, LGALS4, ALK, CDKN1A, MAPK1, BCOR, NQO2, TMSB4X, DOT1L, GPR55, SOX10, RLF, CCNG1, BCL6, OTC, ALDH2, VEGFA, EFNA3, ELOC, PHF2, HNF4A, CASP1, SKIL, SEMA3B, HNRNPA1, AHCY, SREBF2, ASAH1, RPL5, RREB1, PLAUR, NR3C1, DSP, IL4R, KRT17, CDK8, PRKCB, SMAD2, AKT3, SCG5, WNT1, MCL1, MUC2, NSD1, SLC7A11, WNT3A, DDR2, KIF1B, FTO, PLK3, GSK3B, PALLD, ASPH, SOX2, ID1, CD79B, DUSP1, RELA, GNRHR, SLC2A2, NKX3-1, VEGFD, MYCBP2, SLC2A3, RXRA, SOAT1, FASN, PTPN6, DHX29, ACACA, CD22, TMEM127, DHRS3, MTBP, AGO2, SERPINE1, KMT2D, CDH4, CTBP1, OXA1L, FCGR2A, SPHK1, SIAH2, MTOR, CCN4, DKK3, SEMA4A, RBX1, EPHA3, FLT3, CREBBP, FOXC1, CDC6, UBE2T, CDH1, SOX5, PCGF2, LIN28A, PTGS1, NFATC1, NBPF1, ERCC6, ADRB2, PAX8, TIMP2, HLA-DRA, S100A9, STEAP4, CCR6, GRB7, ARMC12, ROS1, ITIH5, TNFRSF8, IFNAR2, CLPTM1L, S100PBP, NUCLEOLIN, TNFRSF1B, WEE1, GJB2, BID, KRAS, DMTF1, SPP1, SUFU, HBB, EGF, KRT14, FANCD2, CYP1A1, SYTL1, PIM2, SAMD13, RPS27, GPC3, SLC9A1, NCOA1, ATP5IF1, GAST, NECAP2, PRKCE, MIER1, CHD1L, GLT1D1, EGFR, SKP2, TGIF1, LARP1B, ACLY, WNT2, PPIG, DHFR, THY1, EPOR, CEMIP, IL18, LIPC, IL1R1, SPAG17, PRPF8, IL22RA1, NR4A1, MAT1A, BECN1, PDGFRA, KLF4, SALL4, NUP214, EPHX1, RPA1, GPC6, NF2, LIF, RHOC, HADHA, TNC, TNFRSF10C, HECTD3, HEATR1, NOP10, AFAP1, TYMP, GATA2, NOTCH4, NLK, FOXP3, BSG, MT-ND1, FAH, NRCAM, CSNK2A1, XRCC2, EBAG9, PRKACA, MCM2, IL10, EPHX2, CD19, FOXD3, PCBP1, NTPCR, SFRP4, EPAS1, ACVR2A, MCM7, TG, TMEFF2, LIG1, RINT1, CALR, RUNX2, EED, CCN2, STMN1, CTTN, MDM4, TTK, CDA, GSN, PDGFB, CTNND1, TNS4, ASAP3, CBL, SLC19A1, NAMPT, SAMD9L, BRIP1, SOX11, PDGFRL, ENTPD3, XRCC1, SORBS1, DDB2, SFRP2, SF3B2, SF3B1, DLL4, PMS2, RPS19, PPRC1, HSPG2, SPINK1, TGM2, CFAP45, CCDC171, MAPK7, PFKFB1, SASH1, PHLPP1, FOXO3, RACK1, CDC25A, CBR4, CEBPB, GAPDH, TK1, HBEGF, GATA4, HMMR, CHUK, CDH17, CSF1R, STRIP1, PON1, CDKN2AIP, GLB1, FOXA1, PPAT, NQO1, FLT4, VCAM1, SLC5A5, CCL4, ZNF717, TNFRSF14, RHOA, CASP2, MTDH, PDCD4, MT-CO1, FOXP2, TFAP2A, AR, TP53BP2, GGT1, PIK3CG, SLC10A2, DIABLO, CYP11B1, HLA-B, ST6GALNAC5, PRMT5, AKR1B10, CASP6, NFATC2, LTA, ITGB1, TACC3, LEMD1, E2F1, CDK1, HAVCR2, ADAM9, CEACAM5, HIPK1, POGZ, H3-3A, GRP, ERO1B, PTPA, ITGB4, TINF2, HES2, ZNF772, CHEK1, ABL1, IL33, CYLD, MMP12, GAS6, RB1, YBX3, MSR1, MALT1, ISG15, MAP2K3, EHHADH, NR5A2, SPOP, CCN6, GATA3, HSPA5, CSNK1A1, PMS1, VANGL1, SYK, GPR161, CRIPTO, HABP2, PINK1, TP53BP1, AMPH, GNRH1, UMPS, PADI2, ST6GAL1, PRSS8, PCSK9, TRIM62, TFR2, IL2RB, NFKBIA, GPT, SLC29A1, ACP3, RNF11, BDNF, LAMC2, IL6R, USP48, SLC34A2, HAMP, CYP4B1, PHF6, PDZK1IP1, TALDO1, TSPAN1, STAT3, AXIN2, TNFSF10, SLC40A1, ANG, CLTC, PTPRU, RBBP4, CYP24A1, MME, SHH, MAPK9, MBL2, MTAP, SSTR1, CYP3A5, C3AR1, PRDX3, PRDM16, HGFAC, EIF2AK2, VTCN1, PTBP2, BIRC5, ARID4B, APC, BCAS2, HSD17B13, PPP2R1B, GNAQ, VHL, PTK2B, ADPRS, CD36, F2R, PML, SIRT3, PPP2R1A, SLX4, SULT1A1, PGF, ALB, CBS, U2AF1, CUL3, MSH5, CASP8, LASP1, CD163, PLPPR5, SLC37A4, RHOB, MOB3C, KRT20, KLC1, CHEK2, MMP16, HSD3B2, SRSF2, RCC1, SLCO1B1, LIG4, PSMB8, LGALS9, CHD1, ING1, HLA-DRB1, AMFR, WNK2, STK11, UBC, ENTPD1, LOX, MT-CYB, PRC1, KDM6A, KLF6, RAD51, SLC17A5, ZNF695, CENPF, IL12RB1, LAG3, CXCL10, NOTCH3, ABCB4, UHRF1, IL17A, TNFSF4, DDX5, H2AX, TYK2, CCNA2, TSC2, ACVR1B, VCP, ACTA2, NSD2, LATS2, KIT, ELF3, FAS, TERT, ROBO1, IGFBP7, EP300, PNP, AIP, PAX7, TSPAN31, KAT5, CEBPD, BRAF, POMC, PTGS2, GPER1, IL13, CD63, ZEB1, MSH6, FLT1, KAZN, YY1AP1, NCOA2, TMEM240, FCGR3A, GREM1, DAPK1, CDC42SE1, REG3A, ECM1, XBP1, KDM4B, RALA, JAG1, HNRNPA2B1, ASPSCR1, RBPJ, SOS1, MRTFA, BMP6, FGFR1, RAD51C, CYCS, RAD50, CD80, PCLAF, HPSE, NANOG, WNT5A, FOXA2, CASP7, EEF2, ST7L, CD46, DUSP10, CDKN3, IGF1, FGFR2, ITGB3, RBP7, HDAC2, COPS6, ZKSCAN1, MPZ, CCDC6, AGER, RAC1, BTLA, ANGEL2, KLHL20, CMPK1, CREB1, ETV1, ICAM1, EML4, XIAP, PTK2, TGFB3, TOP1, ARID2, RHBDF2, KLK10, UQCRH, HMGA1, PRSS1, TTR, ATF2, NCOR2, TRNP1, FGF3, THRB, STAT4, C14orf132, GDF15, CUL4A, CCNB1, BCL2, HSPA8, PDLIM5, TAL1, HIF1A, ADRM1, LAMB3, PPARGC1A, CARS2, TRIT1, DTL, MMP7, ATIC, MMP9, PBOV1, TYR, CREB3L4, LIN28B, SLCO1B3, RUNX1, PNPLA3, TIGIT, MAP1LC3A, NTRK3, LARP1, PC, TNFRSF11B, DIS3L2, CD58, YIPF1, EZH2, GLI2, MAD1L1, CYP2C9, CUL4B, PAICS, KLF17, PRKCI, CTSL, UGT2B7, PTH, ATF6, CSF3, AURKA, KLF5, TEK, ENPP7, MYLK, PYCARD, LGALS3BP, LIAT1, KITLG, EIF4EBP1, LZTS1, XRCC6, TACC1, APEX1, PTTG1, CALCA, CLDN3, XPO1, IFNL3, PHKB, STAT1, ROCK1, HEPN1, DNAJB4, RBBP8, ARAF, IRF1, AKAP1, JUN, KCNN3, RBM39, NDUFA13, F3, ALOX5, HMGA2, ACP1, HNF1A, SQSTM1, ARHGEF11, RPL11, PECAM1, ANXA5, VTN, TOX3, VCAN, LPAR1, HLA-DQA1, G6PC1, GUSB, DLK1, CIC, CPA1, GPX1, CD44, BCL3, FLI1, PRPSAP1, MTHFD1, MAX, BUB1B, IL3, PVR, CTNNA3, DVL3, CD4, SESN2, PTHLH, DMBT1, MSLN, BCR, PIM1, ING3, TGFB1, TFF3, CCK, SERINC2, NPC1, IGF2, NHERF1, LAPTM4B, CIP2A, GCK, SETD2, CDC25B, BRD4, GAPDHS, GLI1, EIF2AK3, FANCA, MITF, PDPK1, SH3BGRL3, TRAF5, PRSS22, COL11A1, ERMAP, ACVR1, IDH2, SSX2IP, PRKCA, DACT1, PRKAG2, CP, CT83, HK2, TF, LCK, AIFM1, ANGPTL3, IFNA2, PRDM2, MECOM, JAZF1, TP53, FAP, TLR4, IKBKG, EPHB4, FOXP1, VRK1, IKBKE, FGF23, DDR1, HDAC9, PTMA, CA9, VDR, CDH3, IFNAR1, CXCL8, ABCA1, WNT4, SERPINF1, FADD, IDH1, NFKB2, TNFRSF6B, TNFSF11, PPARG, CCL2, PCDHA4, STC1, GNA11, TNFRSF1A, TOE1, MPO, CSF2, ABCC2, CDH5, VIPR1, CDK7, MAGI3, PRKAA1, REL, OSM, ATF3, ARRB1, PSMD10, KMT2A, PLA2G2A, DNAH8, AKAP9, OLA1, POSTN, TXNRD1, AZGP1, PKM, CYP19A1, SMAD6, BRMS1, APOB, DKC1, SLC25A33, SST, AXIN1, HLA-G, SART1, PPM1D, SOCS1, PIK3CA, SGK2, KRT7, BCAR1, ROR2, FOXH1, PDE7B, KRT10, LEFTY2, DIRAS3, NOS3, FBLN1, GNMT, CEP57, DAB1, HLA-DQB1, SRARP, ABCD3, TPM3, MXI1, CD82, RAG1, FGF4, GADD45A, SLC2A1, S100A8, NBN, PDIA3, PRKAB1, NTHL1, TYMS, CCND3, FANCC, ROR1, HSPA9, ABCC4, BAG3, FABP3, DMD, ODC1, TRIM28, CDK2, CSK, GSR, C11orf65, CLDND1, KDM5C, SLC7A5, TTC4, SMO, HOXA11, MST1R, CD47, SELENOF, IL12A, HTATIP2, COX5A, TLR9, PTPRJ, MDM2, SERPINB4, RRAS2, LRP1, LEF1, TUBB, MTRR, MUC1, RTEL1, ATF1, ADAR, WNT3, CXCL12, ERBB3, ANPEP, ERCC3, STAG2, IL16, SNAI1, ARPC5, RUNX3, GBA1, ASS1, HDAC4, BIRC7, MAPK8, CYP3A4, S100A1, EZR, GLS2, TIMP1, AOPEP, EMSY, COMT, HOXA9, TUBA1B, GAB1, ELAVL1, CD59, TXN, HNF1B, TSPAN5, NAT1, PKP2, CCKBR, NEK9, H3-3B, IFNG, PTP4A3, HFE, RARS1, FANCB, RAN, MAF, CASZ1, FOXO1, IGFBP2, BRINP1, MAP3K8, HLA-C, EEF1A2, EIF2S1, UCHL5, IFNA1, PPARD, MUC16, TOP2B, EIF3E, BMI1, ABCB1, IL6, SEC23B, ADAM15, NRAS, FGFR4, BTK, PRF1, TRIM33, CHP2, SLC13A3, NR1H4, CYP27A1, WWOX, CD24, SIRPA, DICER1, KDM3A, SLC25A13, UCHL1, ERCC5, FUT8, FGL1, TP73, HMGCR, RET, SPRTN, NONO, CD86, RICTOR, FHIT, NEK8, TRIM24, SPINT2, CAT, ID4, IRAK4, LMNA, KLK6, TSC1, GPSM2, SIAH1, PALM2AKAP2, GDAP2, IREB2, PPP6R2, ADAM10, ETS2, HLTF, WAS, PROX1, BLM, MAP3K5, PPP2CA, DNMT3A, SLC39A1, CDKN2C, XKR8, NKX2-1, GREM2, ABCC5, HDAC5, TERF1, GPX7, ATP8B1, MAD2L1, DSG2, HP, GPI, TRIM37, SOS2, FGF18, ID3, CXCR1, CLDN10, BCL10, MYCN, PODXL, FBXO11, SSBP2, SRC, TNFRSF10A, KISS1, FZD7, SELENBP1, INS, RPS27A, URB2, S100P, CXCR3, IGF1R, ELL2, SLC16A4, MAP3K20, MKI67, EPHA5, CYP2C19, NRG1, RABGAP1L, URGCP, ACTB, ITGAD, BCAR3, LIFR, WRN, KL, NCAM1, BTG2, RYR2, CTLA4, IL32, PGR, ATAD3B, PADI6, EPO, ATP2B4, KEAP1, ACTN4, PRAP1, CHAC1, ERCC1, PDGFA, MAP2K1, INS-IGF2, CCNL2, CDH13, DNAJB1, PSAP, PHLPP2, CARM1, SMIM1, CYP1B1, PTEN, CD55, RPTOR, ITGA3, NBPF12, ADGRL2, MACC1, KCNQ1, MMP15, TGFBR2, STK4, FGF9, BRF1, MTA1, POLD1, ABCF3, BBC3, LRP6, BMP7, GPX3, SRSF1, MUTYH, ABCC3, ASPRV1, ABCG2, PHB1, POU5F1, AOC3, CTBP2, SELE, TSPO, CTRC, ING4, AGR2, INHBA, PTPRT, CFTR, ITGA9, STAT5B, SLC30A10, SERPINB3, EIF4E, KRT1, ARHGEF16, IRF7, FGF10

Column: pone.0359516.s003.xlsx-Sheet1-ChEMBL
Genes (265): STK3, HSP90AA1, GCNT1, GALNS, METTL21A, H4C3, HNRNPF, YWHAB, ST3GAL1, NAGA, ANPEP, CERS4, AK2, GALNT3, TNF, MAPK9, SMYD2, PRMT1, DIO1, MEN1, GRIN1, REPS2, GBA1, ST3GAL3, NMT1, OGA, PPP6C, PKN1, NAT2, GALE, MEP1B, PRMT5, HTT, NAT1, FUT3, GPR18, TYMS, H4C5, PPIA, SRPK2, MGAT1, H4C12, PITPNM1, SMYD1, KIF3B, L1CAM, NSD1, CACNA1H, SETD2, FGF23, OGG1, PORCN, CDC37, ADM, NAA50, NDRG1, KMT2A, PLA2G4E, ATIC, HDAC3, KMT5B, PDE6D, HNRNPH2, CARM1, ABO, FPR3, NTHL1, PRMT7, H4C13, H4C15, FOLH1, H4C8, DDAH1, HNMT, RPSA, INMT, GSTA1, SMYD3, FUT4, CERS2, CACNA2D1, PPARG, KMT2E, H4C2, PRDM16, NAPEPLD, FUT5, UBE2N, ALDH9A1, RNMT, PLAAT5, H4C11, AGRN, EIF2A, SETMAR, UBR4, FGFR3, SMPD2, POMGNT1, HSP90AB1, UBE2V1, EHMT1, NSF, MYCN, NRAS, FGFR1, FTO, NTMT1, NAA10, ARSG, GRIN2D, FMO1, HDAC1, GAMT, PRMT3, KMT5C, NOS1, SOS1, NTMT2, GALNT10, KMT2C, B3GNT2, FPR2, CPN1, WDR5, ACTB, SUV39H2, VCPKMT, GALNT13, ASAH1, YARS1, GSDMD, KMT2D, HEXA, ACOT13, GALNT6, DOT1L, HRAS, CERS1, CHST4, NAT10, MAPK8, H4C4, DNPH1, PNMT, B3GNT4, H4C14, POU3F2, SUV39H1, GRIN2A, HEXD, FBXO11, RAF1, HHAT, GALNT14, CACNA1B, EHMT2, USP1, SAT2, SAT1, FMO3, H4C9, EZH1, B3GNT6, MGAT3, PRMT6, B4GALT1, ALDH5A1, SHH, SETDB1, HNRNPA1, NAA40, METTL16, PEF1, EZH2, ACER1, NNMT, H4C16, TP53, VEGFA, MAP2K4, HEXB, ASAH2, NSD2, MTHFD1, NEU1, LRRC59, ACER2, MEP1A, GNMT, KDR, FMO5, FKBP4, YWHAG, PAOX, UPB1, C1GALT1, NLRP1, GRIN3A, PRDM9, GRIN2B, NGLY1, ASH1L, HNRNPH1, CERS6, FUT6, KRAS, FPR1, MAPK10, ADGRG6, MGAT2, OGT, RPA1, PRMT8, CSGALNACT1, PCIF1, PRDM6, ARSB, BIRC3, NT5C2, MECOM, RIOK1, MGAT5, MAP2K7, DIO3, SAE1, ALKBH1, HDAC2, PRDM7, VHL, STK4, NAA16, SETD1A, MPG, NCAM1, RNF111, NAA60, SETD7, NMT2, PRMT9, CRBN, KMT5A, MYOC, GALNT2, APP, GALNT1, DPAGT1, NEU4, CDH2, NAAA, CERS5, NT5C3B, GRIN2C, ST6GAL1, PRDM2, EIF4A3, SLC25A6, SLC25A5, H4C1, ABAT, NANP, NSD3, H4C6, NAGLU, PARP1

Column: pone.0359516.s003.xlsx-Sheet1-PharmMapper
Genes (285): BST1, ARG1, FDPS, AKR1C2, GSTT2B, PYGL, RARA, TGM3, ANXA5, S100A9, SULT2B1, MET, MMP16, IGF1, DPEP1, CTSK, MAPKAPK2, CTSF, ESR1, TEK, CMA1, CDA, ESRRA, FABP7, AURKA, JAK3, AR, ALB, PRKACA, KIT, MMP8, GC, BPI, THRB, PTPN11, TGFB2, ADAMTS4, CBS, GPI, BCHE, NMNAT1, CTNNA1, MME, HSP90AB1, SHMT1, SULT1E1, TK1, GCK, PRKCQ, CASP1, GSTM1, GSTM2, CLK1, HCK, REN, MMP2, WARS1, CTSB, HMOX1, HEXB, MAPK8, EIF4E, CCNA2, TGFBR1, EPHA2, NT5M, SETD7, AKT2, PAH, ARL5A, HSPA8, PDE4B, ZAP70, ACADM, PLA2G2A, PIK3R1, ELANE, PIM1, ESRRG, SDS, FNTA, FGFR1, TRAPPC3, RORA, PPARD, KIF11, F2, HNMT, GSTA3, CCNT1, NR1H2, TPSB2, PSAP, HDAC8, CYP2C9, RARG, LGALS3, ACP3, PPIA, BHMT, WAS, HSD17B1, MAPK14, CASP3, HNF4G, OAT, GSTA1, MAN1B1, AMD1, CA2, STS, MTHFD1, ARF4, AKR1B1, SORD, CSK, MMP13, FKBP1B, FGFR2, RXRB, SEC14L2, LDHB, PIK3CG, XIAP, OTC, SELE, HINT1, RNASE3, FABP4, CDK5R1, HMGCR, YARS1, PPARG, CD209, TREM1, RFK, ANG, PADI4, PDE3B, GSK3B, LGALS7B, PLAU, EPHB4, PNPO, F7, IGF1R, FABP3, LGALS7, IL2, NR3C1, SRM, PLAT, CDK6, SHBG, JAK2, PKLR, CTSG, PTPN1, AKR1C3, LTA4H, DAPK1, STAT1, CFD, IMPDH2, REG1A, BCAT2, MAPK1, GSR, PDK2, RND3, HSP90AA1, UCK2, HPN, NR1I2, THRA, KDR, PARP1, PNMT, ITGAL, PDE5A, KAT2B, F11, NQO2, SERPINA1, CHEK1, ADH1C, TYMS, FOLH1, FECH, ACE, CBR1, FKBP1A, MAOB, MAPK10, TPI1, ABL1, SULT2A1, DDX6, BIRC7, GLO1, RXRA, PGR, ITK, MIF, ADH5, PCK1, CTSL, CDC42, AKR1C1, F10, NR3C2, DPP4, CFB, ST14, NR1H4, DTYMK, NOS3, MMP9, BLVRB, DUT, CYP19A1, ARHGAP1, EPHX2, CTSS, PAPSS1, MAP2K1, ESR2, EGFR, KYAT1, BACE1, MDM2, TTR, PPARA, MMP3, PPP1CC, PLK1, RARB, RBP4, DHFR, GM2A, VDR, SRC, APCS, CD1A, ADAM17, CCL5, LYZ, DCK, MMP7, CHIT1, INSR, PDPK1, CRABP2, ABO, LCN2, ADAM33, CASP7, NR1H3, ATIC, DHODH, SOD2, NR1I3, GSTP1, FABP6, SYK, MMP1, GRB2, CPB1, MTAP, HSD11B1, ADK, ERBB4, CDK7, ISG20, CES1, ME2, ARG2, TPH1, APOA2, PDE4D, LCK, BCL2L1, C8G, MMP12, NQO1

Column: pone.0359516.s003.xlsx-Sheet1-Swiss_Target_Prediction
Genes (93): CYP2C19, CTSK, GRM5, TRPC6, CYP2D6, TSPO, MAPK14, ADAM17, PLG, ADORA2A, GABRG2, PTGS2, MTNR1A, ACHE, FLT1, MAPK8, HTR7, MAPK10, RPS6KA2, KCNA5, ADRA2B, HCRTR1, ADORA1, TRPC3, CASP3, ALDH3A1, PGR, S1PR3, MGLL, ALDH2, GABRA1, TACR2, CYP2C9, HTR6, PLAU, CRHR1, CASP7, TBXAS1, PTGS1, GALR3, ADRA2C, CLK3, OPRD1, ADRB3, TRPM8, DYRK1B, ADRA2A, CTRC, CYP3A4, PPP1CA, CHRM5, MIF, CYP11B2, MEN1, DRD3, PREP, CTSG, MTNR1B, TNKS2, FKBP1A, RGS4, SLC6A2, PDE2A, MAPK9, CTSS, GABRA5, PDE10A, GRM2, CXCR2, PDE4B, HTR2B, GPR55, CTSB, TNFRSF1A, DRD1, CMA1, FAAH, CYP17A1, PABPC1, MAPK11, F2, GSK3B, PRKCA, LCK, HTR2A, CTSL, RGS8, FNTA, ADORA2B, HCRTR2, ALDH1A1, FABP1, VCP

Column: pone.0359516.s003.xlsx-Sheet1-DBP_targets; pone.0359516.s004.xlsx-Sheet1-DBP_targets
Genes (608): SRM, CTSF, HNRNPH1, AKR1C3, REN, EHMT2, ACOT13, APOA2, FLT1, ADGRG6, ALDH5A1, ADRA2C, UBE2V1, S1PR3, DPEP1, NSD1, MAPK14, SMYD2, LGALS3, CTSK, SLC6A2, GALE, JAK2, MAPK1, TBXAS1, HSD11B1, NT5C2, CPN1, MIF, ANG, PNMT, CYP2C9, ACE, FOLH1, PRMT1, IL2, MGAT3, SHMT1, PRMT7, GPR55, WARS1, ADORA2B, HHAT, ANPEP, DUT, HTR2B, FPR1, CMA1, GRM5, PEF1, CYP19A1, KMT2A, PPARA, SAT1, PRMT3, AKT2, ADAM17, NAPEPLD, GSR, RPA1, SDS, GABRB2, PRMT5, ASAH2, CHEK1, CYP11B2, MAPK10, TK1, EGFR, NEU4, TNF, CLK3, CSK, KDR, PIM1, FGF23, GABRA2, KYAT1, GSDMD, CHST4, KMT5C, S100A9, RPSA, CTSL, IGF1R, GSK3B, GAMT, GABRA3, PADI4, PRMT9, ST3GAL1, BLVRB, ABAT, CPB1, H4C12, ADK, HNRNPF, CARM1, ITGAL, RGS8, TYMS, ALDH2, FUT3, MTNR1B, KCNA5, SULT2A1, H4C8, FMO3, SUV39H2, PDE4B, B3GNT4, ACER1, HPN, FECH, NOS3, CXCR2, NAA16, HNMT, FNTA, SAT2, H4C9, GSTP1, DIO1, HEXB, PREP, KMT2D, STAT1, NAGA, TNFRSF1A, JAK3, PSAP, MMP12, NAA50, RORA, BST1, MGAT1, ESR2, ANXA5, FDPS, HDAC1, SMPD2, MMP2, APCS, GALNT3, GPI, HDAC8, RXRB, NMT2, FABP7, CD209, BCHE, AKR1C2, NQO2, BCL2L1, GCNT1, CCNA2, MAN1B1, DDX6, TRPC3, SETMAR, VCPKMT, CSGALNACT1, HTT, HTR2A, PDPK1, ACADM, YWHAG, FPR3, SLC25A5, BIRC3, NDRG1, NR1I2, MECOM, CTSB, FKBP1A, ACER2, STS, ABO, H4C1, RFK, MMP9, TPI1, IMPDH2, LTA4H, VEGFA, PRDM9, NTMT1, CYP17A1, DTYMK, GRB2, UBE2N, NAA10, ADH1C, TPSB2, SYK, F10, VHL, MMP1, ALDH9A1, PPP6C, EIF2A, GPR18, NMT1, CRABP2, RNMT, PAH, GSTM2, RBP4, EPHB4, PRDM6, KMT5A, FGFR2, TACR2, SMYD1, EPHA2, HDAC3, PYGL, ATIC, GNMT, TEK, GABRA5, NGLY1, AMD1, LCK, PKN1, GALR3, PDE3B, FGFR3, FUT6, MAPK9, ADAMTS4, KMT2E, ST3GAL3, PRKACA, TP53, RXRA, HINT1, SLC25A6, AKR1B1, CDC37, WDR5, PTGS1, SETD2, DHODH, NR1H3, ACTB, NR1H4, LYZ, NOS1, REG1A, ADRA2A, FUT4, PRKCA, CTSG, MDM2, CACNA1B, NRAS, CDK2, THRB, FUT5, B3GNT2, ALKBH1, H4C5, MGAT2, ALDH3A1, KMT5B, ESRRA, OGT, CDK7, GSTA1, GCK, XIAP, H4C3, GSTM1, CTRC, MAPK11, SAE1, EZH2, BIRC7, PRDM2, CA2, ADRB3, H4C14, CACNA2D1, NSF, PIK3CG, NTMT2, GRIN2B, CHRM5, MGLL, PDE6D, PLK1, GRIN3A, H4C4, FABP3, PCK1, GRM2, SELE, NT5C3B, ZAP70, MYCN, NANP, HCK, MMP3, UCK2, PNPO, ARG2, INMT, RGS4, F11, CFB, PRMT6, HMGCR, MME, GRIN2A, ITK, SETD1A, GABRA1, MEN1, PPARD, SHBG, MMP8, ISG20, L1CAM, B3GNT6, PDE5A, TPH1, PABPC1, HCRTR1, CDK6, AURKA, BCAT2, MAP2K1, CTNNA1, H4C11, PPIA, EHMT1, ELANE, KMT2C, PGR, H4C15, ARSG, NQO1, PRKCQ, C8G, MYOC, LCN2, PTGS2, HMOX1, THRA, ARL5A, PPARG, MTAP, FNTB, CDH2, ADAM33, PLA2G2A, RNF111, NAGLU, CRHR1, OGG1, ADORA2A, FABP6, EIF4E, INSR, ALDH1A1, CYP3A4, NEU1, KIF11, STK3, MGAT5, NLRP1, GC, OAT, MMP13, GALNT10, NR1I3, PRMT8, EZH1, TNKS2, DYRK1B, NNMT, LDHB, HEXA, CERS5, NAA40, ARHGAP1, HNRNPH2, B4GALT1, PORCN, LRRC59, MPG, ALB, HNRNPA1, NSD2, REPS2, TGFB2, GRIN2D, NAA60, TSPO, TRPC6, GABRB3, LGALS7, PTPN11, PLAU, NAT10, NCAM1, MAPKAPK2, PDE10A, SULT1E1, ACP3, FKBP4, CERS6, DHFR, HRAS, CCL5, CDK5R1, ARG1, RAF1, SEC14L2, GALNT6, CYP2D6, HSD17B1, PLG, H4C2, PAOX, GALNT14, MAPK8, CERS1, GRIN1, FABP4, RARB, TRAPPC3, ABL1, HDAC2, GSTT2B, PDE2A, ADH5, SRPK2, FAAH, ESR1, ARF4, NT5M, DRD3, SORD, AR, MEP1A, GBA1, FKBP1B, BACE1, LGALS7B, ASH1L, SERPINA1, EIF4A3, NR1H2, BHMT, SRC, RNASE3, TGM3, WAS, GALNT2, GLO1, UPB1, NAT2, CERS2, SOS1, HSPA8, PDK2, KIF3B, CBS, CLK1, YARS1, GALNT1, IGF1, C1GALT1, FABP1, DRD1, ST14, PLAT, MMP16, POU3F2, RPS6KA2, FTO, ADORA1, RIOK1, ACHE, CASP1, PRDM7, DPAGT1, MAP2K7, VDR, PPP1CC, HTR6, PITPNM1, PDE4D, METTL21A, CACNA1H, OGA, FMO5, AGRN, GALNS, DCK, CCNE2, H4C6, CTSS, NMNAT1, TTR, STK4, SETDB1, SULT2B1, CDC42, POMGNT1, PRDM16, F2, ADM, PTPN1, SETD7, NSD3, SOD2, MTNR1A, DAPK1, NR3C1, ERBB4, MEP1B, CRBN, VCP, CDA, PLAAT5, HSP90AB1, CERS4, ESRRG, KAT2B, PAPSS1, PKLR, GALNT13, EPHX2, USP1, BPI, CHIT1, DNPH1, GABRG2, CD1A, PCIF1, F7, ARSB, NAAA, APP, FBXO11, PIK3R1, NTHL1, HSP90AA1, AKR1C1, HTR7, HEXD, FPR2, NR3C2, GSTA3, MTHFD1, DDAH1, CYP2C19, MAOB, SHH, NAT1, RARA, ST6GAL1, OTC, FMO1, DPP4, UBR4, OPRD1, HNF4G, CCNT1, TRPM8, SMYD3, KIT, ASAH1, KRAS, H4C16, SUV39H1, METTL16, CASP7, PARP1, TREM1, CCNE1, RARG, H4C13, DOT1L, ADRA2B, TGFBR1, CFD, MET, MMP7, HCRTR2, DIO3, RND3, GM2A, ME2, PGGT1B, CES1, FGFR1, GRIN2C, PLA2G4E, YWHAB, CASP3, MAP2K4, PPP1CA, AK2, CBR1
